Paper: PMC7280983
Source: Rummagene, which extracts columns of genes from supplementary tables. Genes are given as human symbols even where the study used another organism, and not in the table's order.

Column: cancers-12-01122.nxml--Target
Caption: (Bio-Rad), StepOne Real-Time PCR System (Applied Biosystems), or standard PCR. Primers are listed in **Table 2**  List of oligonucleotides used in the studyGAPDHß-actinTAPIR-1(Ex3)TAPIR-1(Ex2-3)TAPIR-1(Ex1-2)TAPIR-2(Ex1-2)AURKACCNB1CCNB2p21CIP1/CDKN1AE2F1HIST1H1BSurvivin/BIRC5MYBL2CCNE1CDC25CFOXM1MKI67KIF23ARBRCA1ATRCHEK1
Genes (16): AR, ATR, AURKA, BRCA1, CCNB1, CCNB2, CCNE1, CDC25C, CHEK1, E2F1, FOXM1, GAPDH, H1-5, KIF23, MKI67, MYBL2
